Gene lists read by software from the paper's tables and supplementary files (Rummagene). Names were converted to human gene symbols, whatever the organism studied; row order is not kept.

Genes (10): ACTG1 PGK1 KRT10 CKB GOT2 KRT1 FBXO22 PRMT1 KRT9 RPSA
Column: ZhongNanDaXueXueBaoYiXueBan-49-3-349.nxml-表2-Gene_names

Paper: PMC11208401
